Gene lists read by software from the paper's tables and supplementary files (Rummagene). Names were converted to human gene symbols, whatever the organism studied; row order is not kept.

Genes (11): SOX17, FGFR1, FOXA1, GATA4, KLF4, NOTCH1, B2M, LGR5, SOX2, LCK, CDH1
Column: oncotarget-07-2159.nxml--Gene
Caption: 0.7kb N-terminal LGR5 ORF fragment that was cloned into the corresponding sites of pBSSK+(pBSSK+LGR5−). KRAS**1**  primer sequencesKRASwtKRASmutLGR5SOX2FGFR1LCKKLF4BRACH-YURY (T)GATA4CDH1NOTCH1SOX17FOXA1B2MLenti-miR145Lenti-Scramble

Genes (375): NUP107, RCC1L, PDK1, DHFR, RBBP8, ERBB2, EXOSC9, RUVBL1, KCNS3, FUBP1, USP9X, CDC20, SERBP1, G3BP2, BRIX1, VRTN, CDCA5, GJA1, SNRPN, USO1, PPP2R2B, OAZ2, ITPR3, NDC1, KIFC2, GMNN, RCC2, PPP2R1B, RARRES2, SFRP2, NCAPG2, SMS, MCM4, SEMA6A, MAD2L2, CBS, FEN1, SALL4, AP1M2, PPM1B, PUS7, MCM3, NOC3L, LYPLA1, CAPRIN2, RRP15, MAT2A, PAK1, KAT7, TNPO3, KRT8, NUP37, NOL11, PROM1, KLHL7, DDX18, SLC16A1, FOXD3, SEPHS1, ELOVL6, MAL2, MICB, CACHD1, FXR1, SRA1, ARL5B, OLFM1, AASS, MAK16, MDN1, ZNF398, LRRN1, NLN, BIRC5, NFE2L3, PRIM2, ZNF195, DBNDD1, NMRK2, PMAIP1, HESX1, IGF2BP2, ZNF589, GPRC5B, L1TD1, GAL, EPB41L4B, LRIG1, HOMER1, EXOSC5, DNMT3B, ZNF267, POLR3G, NAA15, MTHFD1, CKMT1A, LSR, PYCR2, SLC13A3, DLG3, WDHD1, GINS2, KIF5C, IGF2BP3, PRKD3, DDIAS, PTPRZ1, NOLC1, ABHD17B, POLE2, FOXO1, AKIRIN1, ST6GAL1, PLPP1, AMD1, TERF1, MAN2A1, AEN, ICE2, SINHCAF, TFAM, CNTNAP2, RNF138, DPPA4, KIF4A, PNN, COCH, NPM3, PIK3CB, DSCC1, SNRPA, FGF13, CRMP1, PUS1, TMEM177, CAMKV, EPHA1, RRAS2, FZD5, ALPL, SFRP1, NCAPH, IDO1, GNL3, GAD1, NDUFAF4, HSPA8, ROBO1, CDT1, FKBP5, GPR19, PRPF40A, SRSF7, TMX1, ADGRG2, LIN28A, NFYB, ADA2, NODAL, NTS, RPS24, GABRA5, GART, BRWD1, PNISR, KIF2C, HSPA4, THEMIS2, CHEK2, M6PR, SLC29A1, PRPS1, LGR4, TIA1, ZNF770, PLCB3, ORC1, BCL2L12, RAD51AP1, JADE1, CXADR, INTS13, BMPR1A, SORL1, LGALS8, GDF3, ESF1, SPRY4, UTF1, MED14, ACTA1, PCDH1, ANOS1, MFGE8, ESRP1, FANCL, ANGEL2, SCGB3A2, MGME1, PSIP1, DIDO1, DSG2, MRE11, DNA2, ZIC2, SIRT1, NPM1, NMU, TRIM24, PRDM14, TENT5B, HAS3, SLC39A10, BUB3, SLC38A1, USP44, TNNT1, IFITM1, TRIM22, PTPN2, UNG, HELLS, KLKB1, TDRP, ERCC6L, DCLK1, MCM6, DNAJB6, FGFR1, ZSCAN10, AZIN1, PAK1IP1, SRSF1, GPR176, CHST7, ETV1, ATP1A2, NUDT15, ECT2, PITPNC1, CCAR1, RRM2, PIPOX, GPM6B, TUBB2B, NLGN4X, MYO19, SALL1, CD24, VSNL1, ACTC1, DDX21, GLDC, MIS18BP1, MSH2, ABCE1, CDC6, MCM5, MCM10, RAP1GAP2, TEAD4, ACTN3, CTSC, OIP5, CDC25A, HMMR, DEK, RFC3, SYNGR3, GPC4, TCF7L1, NTHL1, TUBB4B, DIAPH2, RFC4, BUB1B, EGLN3, POU5F1, MTA3, BOP1, PAICS, FGF2, FZD7, CBX5, EPCAM, RABGAP1L, AUTS2, HSPD1, HNRNPAB, KPNA2, SLC6A8, JARID2, PARPBP, C1QBP, PTTG1, CNMD, FRAT2, DNMT3A, MCM7, CHEK1, LCK, CCNB1, SPC25, PODXL, BUB1, SLC7A3, G3BP1, RAD54B, CRABP2, NUDT21, NANOG, FABP5, GABRB3, EPRS1, CRIPTO, HMGB3, ILF3, ADAM23, CRABP1, MCM2, CSE1L, LARP7, CEBPZ, COBL, CYP2S1, MGST1, SCNN1A, NOP16, MIS18A, PFAS, SSB, RAB3B, ETV4, WDR12, CASP3, LEFTY1, PDCD2, GINS4, PIMREG, TTLL12, NASP, MSH6, PARP1, LRP8, SALL2, PRMT3, MTHFD2, GNPTAB, UGP2, PRIM1, PIM2, MRS2, ADD2, DMKN, LARGE2, CHAF1A, AURKB, HMGA1, CYP26A1, PLAAT3, MAP7, CER1, PASK, NUDT1, SOX2, MTF2, CCNA2, HPS3, TMEFF1, PRKX, DLGAP5, TMPO, NOP56, ZIC3, CLDN6
Column: oncotarget-07-2159-s002.xlsx-Sheet1-SUPPLEMENTAL_Table_1_Embryonic_and_Intestinal_SC_gene_signatures
Caption: of 380 and 132 non-overlapping genes that were derived from their respective stem cells (**Supplemental Table 1**)

Genes (310): NTS, GAD1, ERCC6L, DPPA4, OAZ2, FGFR1, ICE2, DCLK1, MDN1, NLN, EPCAM, BMPR1A, SFRP1, PLPP1, ARL5B, G3BP2, SINHCAF, COBL, NLGN4X, NMRK2, HOMER1, FOXO1, LEFTY1, CCNA2, CNTNAP2, L1TD1, SRA1, LSR, PYCR2, SLC13A3, NFYB, PLAAT3, LRIG1, CYP26A1, SERBP1, ACTC1, ZSCAN10, POU5F1, DDX18, ELOVL6, ROBO1, ADD2, ACTA1, DHFR, TCF7L1, ERBB2, DNMT3A, KLKB1, NDUFAF4, LGR4, CD24, CBS, MSH6, CNMD, SRSF1, NMU, CHEK2, ETV1, CLDN6, PTPN2, DBNDD1, ADA2, KIF5C, POLR3G, DEK, NANOG, LYPLA1, ECT2, MICB, GPRC5B, PIM2, ZIC2, GLDC, DSG2, NUDT15, SYNGR3, LRRN1, MED14, TRIM24, RABGAP1L, NUP107, MRS2, KIF4A, VSNL1, MGST1, NOL11, TMEFF1, MAK16, PIMREG, TENT5B, PDCD2, CASP3, AP1M2, PITPNC1, DNMT3B, PPP2R2B, PFAS, DDIAS, ATP1A2, DIAPH2, PIK3CB, CEBPZ, CACHD1, PLCB3, PODXL, TEAD4, EGLN3, ABCE1, PAK1, COCH, SCGB3A2, PRKD3, TTLL12, NUDT1, RRAS2, NODAL, ZNF195, ADAM23, RARRES2, AZIN1, FGF2, UTF1, ADGRG2, SALL2, RAD51AP1, EXOSC5, LRP8, GPR19, NTHL1, KLHL7, NFE2L3, SPRY4, TRIM22, PROM1, GABRA5, MTF2, ZNF398, LIN28A, NPM3, BCL2L12, MAP7, HPS3, NUDT21, CHST7, BOP1, HNRNPAB, DIDO1, TUBB2B, SLC39A10, LARP7, MTHFD2, IDO1, RRP15, SLC7A3, GINS4, MAT2A, PTPRZ1, TMEM177, SALL1, FGF13, CXADR, FZD5, PAK1IP1, NOC3L, ESRP1, IGF2BP3, NDC1, CER1, LGALS8, SCNN1A, KIF2C, PSIP1, NUP37, EXOSC9, CRMP1, TIA1, ANGEL2, SOX2, ZNF589, IFITM1, NOP16, FZD7, USP44, HMGB3, M6PR, ANOS1, GART, FANCL, ITPR3, DMKN, GAL, MAL2, KCNS3, GMNN, KRT8, EPB41L4B, TFAM, TNNT1, DDX21, SLC6A8, FABP5, ALPL, SMS, PASK, SLC38A1, GNL3, PRPF40A, HESX1, MRE11, NASP, PARP1, DNAJB6, OIP5, FXR1, JARID2, MSH2, PRMT3, SIRT1, INTS13, SEMA6A, CSE1L, PRKX, RAP1GAP2, PUS7, ETV4, IGF2BP2, ACTN3, TNPO3, SEPHS1, FRAT2, USP9X, WDHD1, ABHD17B, SSB, PIPOX, MFGE8, FOXD3, MIS18BP1, GNPTAB, CRABP2, ESF1, SORL1, PRPS1, PMAIP1, ZIC3, PCDH1, HAS3, PPP2R1B, SFRP2, NAA15, OLFM1, BRWD1, CRIPTO, SLC29A1, C1QBP, GPM6B, MIS18A, VRTN, ST6GAL1, ZNF770, DLG3, GJA1, RNF138, GABRB3, SALL4, PPM1B, MTA3, EPHA1, MGME1, THEMIS2, AUTS2, HSPA4, SRSF7, PNISR, KIFC2, CAMKV, SNRPN, FKBP5, WDR12, TDRP, CCAR1, DSCC1, ZNF267, TMPO, UGP2, GDF3, CAPRIN2, PDK1, RAB3B, CKMT1A, HSPA8, TUBB4B, MAN2A1, GPR176, RAD54B, FEN1, GPC4, PARPBP, USO1, LCK, CYP2S1, PRDM14, LARGE2, CTSC, CRABP1, JADE1, PUS1, AKIRIN1, MYO19, PAICS
Column: oncotarget-07-2159-s002.xlsx-Sheet1-Unnamed_1
Caption: of 380 and 132 non-overlapping genes that were derived from their respective stem cells (**Supplemental Table 1**)

Genes (98): PTPRO, IMMP2L, SEMA7A, WIPI1, CHMP4C, LRIG1, ASCL2, CRLF1, RNF32, SFXN3, CD44, NKD1, RGMB, SMARCD3, ADORA1, CLCA4, PDGFA, SFPQ, PLS3, REC8, DBP, CDK6, SLCO3A1, TLR2, FSTL1, TIA1, RNF43, EPHB3, H2AC1, PRSS23, FOXN3, HOOK1, PHLDA1, DTX4, SORCS2, SCN2B, SOAT1, SHROOM1, RPL22, SOX9, SLC30A2, FGFRL1, WWP1, EMP2, PICALM, TRIM24, ARL4C, TNS3, ACSM3, APP, CES3, ELL3, ETS2, TACC1, PSRC1, CITED4, CACHD1, SHISA2, AQP4, SOCS2, PACSIN3, SLC14A1, SORD, AQP1, DGKG, SP5, IGFBP4, SOX6, KIF12, SLC16A11, ZBTB12, KRT23, PLIN2, ARID5B, NR2E3, ADRA2A, CCN1, PIK3R1, SLC23A3, ACOT1, PDLIM2, PLA2G5, GPER1, PABPC1, FGFR4, LGR5, CFI, CDCA7, PRELP, NOTCH1, NAV1, GAS6, PTPRD, ZC3H6, DDIT4, SLC12A2, TNFRSF19, LAMB3
Column: oncotarget-07-2159-s002.xlsx-Sheet1-Unnamed_2
Caption: of 380 and 132 non-overlapping genes that were derived from their respective stem cells (**Supplemental Table 1**)

Genes (67): PLPP3, COL6A3, SERPINE1, ZEB1, PRKCA, IGFBP3, IL1R1, RECK, NR2F1, PTGER2, FGFR1, CYP1B1, LUM, COL3A1, GALNT10, TNFAIP6, RGS4, PLAT, TAGLN, MYL9, TGM2, COL5A1, WNT5A, MAP1B, CDH11, PMP22, SYNE1, CDK14, CCN2, SPOCK1, TPM1, VCAN, TMEM158, CDKN2C, MME, SYT11, SLC22A4, COL6A1, SRGN, EML1, LOX, ABCA1, FSTL1, DCN, LTBP1, TFPI, EMP3, FBLN1, LAMC2, PTX3, NID2, LTBP2, SERPINE2, FN1, NRP1, VIM, DLC1, ADAM12, FBLN5, NREP, TUBA1A, HAS2, MMP2, FGF2, COL1A1, FBN1, CDH2
Column: oncotarget-07-2159-s002.xlsx-Sheet1-Unnamed_3
Caption: of 380 and 132 non-overlapping genes that were derived from their respective stem cells (**Supplemental Table 1**)

Genes (81): ST6GAL1, NUDT21, CBX5, TMEFF1, IGF2BP3, SLC39A10, CACHD1, ETV4, RRAS2, KIF4A, PMAIP1, LCK, PRIM1, PAK1, FEN1, RABGAP1L, CBS, FGF13, RUVBL1, GMNN, GART, HOMER1, GPC4, UGP2, HMGB3, ETV1, PRKD3, MAT2A, TUBB2B, ECT2, TFAM, PAICS, MRE11, MICB, ROBO1, SEPHS1, RAD51AP1, DIDO1, CD24, PRMT3, EPB41L4B, SLC38A1, CTSC, COBL, LRIG1, KRT8, BRWD1, FKBP5, CHST7, TCF7L1, PIMREG, SCNN1A, DNMT3B, GAL, PFAS, JARID2, SOX2, PUS7, C1QBP, HAS3, ZNF195, CCNB1, PRPS1, SRSF7, SMS, PNN, ZNF589, FGFR1, CRMP1, CAMKV, ILF3, PTPRZ1, PPP2R1B, LARGE2, SPRY4, TIA1, RARRES2, NOP56, TRIM24, IGF2BP2, FANCL
Column: oncotarget-07-2159-s002.xlsx-Sheet2-Unnamed_1
Caption: of 380 and 132 non-overlapping genes that were derived from their respective stem cells (**Supplemental Table 1**)

Paper: PMC4823026
